Gene lists read by software from the paper's tables and supplementary files (Rummagene). Names were converted to human gene symbols, whatever the organism studied; row order is not kept.

Genes (248): A1BG A2M ACTB ACTG1 ADIPOQ AFM AGT AHSG ALDH1A1 ALDOA AMBP ANK1 APOA1 APOA2 APOA4 APOB APOC1 APOC2 APOC3 APOD APOE APOF APOH APOL1 APOM ATRN AXL AZGP1 B2M B4GAT1 BCHE BLVRB BPGM BTD C1QA C1QB C1QC C1R C1RL C1S C2 C3 C4A C4B C4BPA C4BPB C5 C6 C7 C8A C8B C8G C9 CA1 CA2 CADM4 CAT CD14 CD163 CD44 CD59 CD5L CDH19 CDH5 CDH6 CFB CFD CFH CFHR1 CFHR2 CFI CFL1 CFP CHI3L1 CHL1 CLEC3B CLU CNDP1 CNMD CNTN1 COCH COL1A1 COL1A2 COL6A1 CP CPB2 CPN1 CPN2 CRTAC1 CST3 DAG1 DKK3 DNAH3 EARS2 ECM1 EFEMP1 F10 F12 F13A1 F13B F2 FAM3C FBLN1 FBXO2 FCGBP FCGR3A FCGR3B FCN2 FCN3 FETUB FGA FGB FGG FN1 GAPDH GC GP1BA GPHA2 GPLD1 GPX1 GPX3 GSN GSTP1 HABP2 HBA1 HBB HBD HBG1 HGFAC HP HPR HPX HRG HSPG2 IGF2 IGFALS IGFBP2 IGFBP3 IGFBP6 IGL IGLL1 ISLR ITIH1 ITIH2 ITIH3 ITIH4 JCHAIN KLKB1 KNG1 KRT9 L1CAM LBP LCAT LDHB LGALS1 LGALS3BP LPA LRG1 LRR1 LUM LYZ MCAM MEGF8 MFAP4 MGP MIF MROH2B MTPN NCAM1 NRCAM OGN ORM1 ORM2 OTOS PCOLCE PCSK1N PEBP1 PGK1 PGLYRP2 PI16 PIGR PKM PLG PLTP PLXDC2 PON1 PPIA PRDX2 PRDX6 PROS1 PSAP PTGDS PZP RARRES2 RBP4 RIMS2 RNASE1 RNASE4 S100A1 S100A4 S100A6 SAA4 SELENBP1 SELENOP SERPINA1 SERPINA10 SERPINA3 SERPINA4 SERPINA5 SERPINA6 SERPINA7 SERPINC1 SERPIND1 SERPINF1 SERPINF2 SERPING1 SHBG SIGLEC16 SIMC1 SKP1 SLC25A16 SLC2A1 SLC4A1 SLPI SNCA SOD1 SOD3 SPP1 SPTA1 SPTB STOM TDRD15 TENM3 TF TGFBI TKT TMSB4X TOP2A TPI1 TRPC4 TTR UBE2V1 UQCC2 VIM VPS13A VTN WFIKKN2 YWHAE
Column: pone.0198442.s001.xlsx-S1_Table-Unnamed_3
Caption: 1. The full list of proteins identified by MaxQuant is provided in supporting information **S1 Table**  MaxQuant protein identification and quantification.(XLSX)  Click here for additional data file

Paper: PMC5983529
